Paper: PMC10291819 (part 3 of 3)
Gene lists read by software from the paper's tables and supplementary files (Rummagene). Names were converted to human gene symbols, whatever the organism studied; row order is not kept.

Column: 13287_2023_3380_MOESM10_ESM.pdf-3-RP11-429E11_2
Genes (29): CCDC85A, HAPLN4, CDH20, ADAMTS16, CDH7, STXBP2, FAIM2, SYNPO2L, PAK6, LRRTM3, ANXA10, ADD2, ACTG2, NELL2, MYOCD, STRA6, C4BPB, LRRN4, AADAC, CACNG8, GPRC5B, ZNF280A, ARSI, NPY4R2, PLEK2, HOXD13, OXTR, TYRP1, NPFFR2

Column: 13287_2023_3380_MOESM10_ESM.pdf-4-CACNG6
Genes (30): CTNNA3, NOS3, ZP1, GBP4, SUPT20HL1, RASAL3, SORL1, RTN1, PDLIM3, MBP, TRIM14, PTPRH, TMEM156, PDIA2, AP1M2, GSTT2, TMEM74, SP140, TRHDE, TOR4A, EBI3, ELMOD1, CSMD3, DNAJC22, BNC1, GRID2, TM6SF1, IP6K3, USP43, ZNF804A

Column: 13287_2023_3380_MOESM10_ESM.pdf-5-GABRA5
Genes (35): ICAM5, TSTD1, ARHGEF26, LRATD2, LPXN, ABTB3, CDH4, ANXA8, FAM167A, RAMP2, GPRC5A, PCDH10, CPA4, SERPINB7, PTHLH, CNTN6, JPH1, DPP4, F11R, CCL20, TNNT1, PLAAT1, MYZAP, GPR4, S100A4, TRPM2, TEK, CD200, CHMP4C, UCP2, ADAM33, DAB1, BEST3, TINAGL1, ACTBL2

Column: 13287_2023_3380_MOESM10_ESM.pdf-6-VWDE
Genes (34): PTGS2, CLEC14A, FSTL3, RBM47, KCNQ3, SYTL5, LYPD1, MAP3K9, DOK2, GRIP1, MOB3B, CPNE5, STAB1, GRIN2D, NDRG2, S1PR3, MGAT5B, GALNT6, CXCL2, OLR1, GUCY1A1, SYT1, CTSC, FCHO1, LUZP2, RHOU, CPNE7, BDKRB1, MGARP, SYT9, CYP2S1, ANO4, TMEM51, IGF2BP1

Column: 13287_2023_3380_MOESM10_ESM.pdf-7-ATP6V0A4
Genes (37): EML5, CAMK4, MYOM3, HSD17B14, CSRP2, DEF6, ZNF467, FRMPD1, CLMB, RDH10, OGFRL1, PRSS35, MATN2, CDH8, LCP1, GATA3, DNER, ALDH1A3, GJC1, IL32, GPR63, GAB3, RASGRF2, AP1S3, NIPAL1, TMEM154, FILIP1L, PKDCC, PTPRB, CLDN11, CCND2, IGSF3, ZNF185, SPON2, PIK3C2B, ITGA2, GATA6

Column: 13287_2023_3380_MOESM10_ESM.pdf-8-HMSD
Genes (34): DUSP4, TRIM36, TNFRSF6B, SERPINB9, EDARADD, GPRC5D, ADGRD1, STOX2, DLGAP1, NFE2L3, STX11, TPD52, SH3GL3, SLC24A3, LYL1, LLGL2, HOXA11, RGS2, MB21D2, GNAZ, MAL2, CDH2, SLCO4A1, SH3TC1, AMIGO2, HOXD9, ISYNA1, FBXO2, SCAND3, GNG4, TFAP2A, ELOVL2, NPTX1, ELAPOR2

Column: 13287_2023_3380_MOESM10_ESM.pdf-9-LPAR3
Genes (34): B3GNT5, PTPRR, RGS4, TFPI2, HTRA4, TMEM151A, H3-7, B4GALNT4, ITGA4, PTPRD, KCNA4, ARAP3, EPPK1, DKK1, COL4A6, ETS2, CDCA7, GSTT2B, GFPT2, KSR1, ICOSLG, C5orf46, NRP2, IL11, TNFSF4, GCH1, CERKL, NOMO3, DEPDC1B, CNKSR2, CORO1A, PLPP2, NTF3, ASRGL1

Column: 13287_2023_3380_MOESM10_ESM.pdf-10-F2RL1
Genes (36): F2RL2, HSPA2, RTN4R, C1orf226, MELTF, HES4, LRRC8C, IL27RA, PTPRF, CD55, COXFA4L3, CHRNA5, EPHA4, C3orf52, NRXN3, TOX2, RHPN2, AFP, CFAP45, STK32A, COBLL1, STXBP6, TNIK, ERICH5, ADAP1, FBLN2, XDH, FAT3, SCG5, SERINC2, NIPA1, ERBB3, PLPP4, PCDH7, CNKSR1, F10

Column: 13287_2023_3380_MOESM10_ESM.pdf-11-SPTBN2
Genes (36): SGK1, TRIM6, AFAP1L1, NDRG4, TAFA3, N4BP3, CAVIN2, SLC7A7, EZR, EGF, TESMIN, MDFI, ADGRL3, MYH15, SINHCAF, ATG9B, TM6SF2, ARHGAP4, MMP16, NOS1AP, SYBU, ETV4, FABP4, TCF21, IFI27, CDK15, SLC7A5, AKR1B1, PANX2, FGF2, CDC25A, FAM43A, DTX4, FOXL1, COL25A1, TMEM132A

Column: 13287_2023_3380_MOESM10_ESM.pdf-12-CHST6
Genes (38): CYB5R2, ABCG2, KLHL23, COL4A5, BOLA2, COL3A1, SAMD12, HASPIN, GATA2, IL31RA, HS3ST3A1, PEG10, BIRC3, PKP3, ARHGEF3, TLL1, TSPAN13, UCHL1, TRPA1, FRMD3, ADAMTS3, SLC12A8, PRPH2, LRRC1, DNM1, ANKRD18B, CD274, CHN2, RAB33A, FIBCD1, PLS1, GBGT1, PABPC4L, HMGA2, FBN2, RPS6KA1, RPS6KL1, SCN9A

Column: 13287_2023_3380_MOESM10_ESM.pdf-13-GLIS1
Genes (33): ATP11A, KLHL29, PRSS3, CSMD2, EAF2, RFLNB, GSDME, VEPH1, KRT80, SLC4A11, CDH18, RAD18, TSPAN15, RGS5, SLC8A1, ATP2A3, PHLDA2, DSG3, CARD9, NOX4, BCO2, CKS2, FILIP1, TCEAL7, ERBB4, CGNL1, SIM2, FLRT3, CCDC85C, STARD4, PLEKHN1, ARHGEF19, GCSAM

Column: 13287_2023_3380_MOESM10_ESM.pdf-14-SH2D5
Genes (39): ODC1, RARB, ANKLE1, AMPD3, CCDC8, RTL9, COL4A1, KLHL4, TBX3, CBS, PBX1, RPP25, KIF5A, VLDLR, KCNG1, CENPV, CCDC138, MBNL2, PRDM1, RASSF7, SDC1, CEP128, FLNC, ONECUT2, STK26, SEMA6A, PPM1J, PID1, PAPSS2, CNTN1, MYCL, FANCB, TRPV3, DMD, PLEKHA7, NR2F2, CCNF, PFKFB3, SLC25A23

Column: 13287_2023_3380_MOESM10_ESM.pdf-15-SHROOM2
Genes (32): TYW1B, NIBAN1, GFOD1, KPNA2, BCAT1, MLLT11, JUP, BDNF, TRIM29, THOC3, BHLHE41, CELF2, TSPAN9, RBM24, FLRT2, FSD1, ASPHD1, PITX2, ISG15, SLC22A4, RNF207, GPSM3, NUAK1, MARS2, DNMBP, EFNB2, ENC1, NCAM1, PTPRN, MT1E, CBX2, SEL1L3

Column: 13287_2023_3380_MOESM10_ESM.pdf-16-FAM86B3P
Genes (39): TMEM25, TPPP, PSD4, TWIST2, SKP2, PROCR, PTK2B, TAGLN2, ELOVL5, GK, AGRN, NUDCD1, CORO2A, DCBLD1, NEK5, SCRG1, DNAH11, ARHGAP20, SARDH, KIF17, MFSD2A, CTPS1, TYMP, DPYSL4, CHN1, PPIL1, EPHA2, ADORA2B, ADAMTSL5, ZNF711, PCDH9, HSPB8, DPF1, STK33, NRIP1, PGM2, PLS3, GPR3, SLC45A3

Column: 13287_2023_3380_MOESM10_ESM.pdf-17-ARMC4
Genes (37): DBF4, CLIC3, GCA, RHOJ, SFXN2, HSPB6, NDC1, CCDC50, GRK5, PIK3AP1, SUPT3H, PAPPA, ISOC1, TRIM24, B4GALT4, TLE1, CCNJL, BMP4, KCNAB3, ST3GAL1, NDUFA12, SLC38A5, PLA2G4C, MECOM, KCTD16, HOXC11, TNFRSF21, LIPA, COL4A2, ITSN1, ULBP1, H3C6, CCDC81, CSRP1, SLC17A9, MT2A, CHSY1

Column: 13287_2023_3380_MOESM10_ESM.pdf-18-CALB2
Genes (44): HIVEP3, CALM2, MOCOS, FZD8, SIGIRR, PTPRJ, CDC42EP2, C8orf88, NHERF1, EBNA1BP2, PDE10A, SIRPA, KIFC3, TUBA1C, NCR3LG1, GDNF, GGH, TNFRSF10A, FABP5, ECE2, PSORS1C1, TENM3, PRR15, TXNRD1, XRRA1, SLC35F2, NT5DC2, POLR3G, BZW2, H2AZ1, ULBP2, ATP2C1, B3GNT8, MEIS1, MICAL2, PRICKLE2, MEIS2, WDR4, SYT15, SH3RF2, CHD7, CCDC89, GTF2A1L, IKBKE

Column: 13287_2023_3380_MOESM10_ESM.pdf-19-CD99P1
Genes (37): TMTC2, SLFNL1, GALE, SHB, LSM11, INSYN2B, SORBS1, INTS6L, SLC29A1, FSCN1, ARL5B, GADD45A, ANP32E, PKIA, CCDC86, CUX1, SLC38A1, ERN1, ARL4A, XRCC4, COL5A2, FAR2, ARHGDIB, GLS, TCHP, ENTPD7, BMPER, SAMD3, CPNE2, ST7L, TMEM200A, UBE2S, TNFAIP3, IL1RAP, MYH10, RAB3IP, LRP8

Column: 13287_2023_3380_MOESM10_ESM.pdf-20-TMEM164
Genes (40): NHSL1, MTCL3, VWF, USPL1, SAMD10, LPCAT2, CHAC2, OPHN1, ATP1B1, PCYOX1L, HPRT1, ATP7B, CSRNP1, RRP7A, DDX21, PPAT, NOLC1, CNN1, FAM50B, TET1, SARM1, CCZ1, LIAT1, AMMECR1, POGLUT2, SYNGR2, MPV17L2, NUAK2, ZNF703, HEG1, SLC25A24, RNFT2, NRAS, NUP35, TDRKH, TMPPE, PRSS12, PLPBP, MLKL, FKBP1B

Column: 13287_2023_3380_MOESM10_ESM.pdf-21-PLEKHG3
Genes (40): ITPRID2, CKAP4, NAA15, RAC3, ARID3A, LOXL2, RHOF, PPP1R13L, ITGA1, RAI14, CCT5, TRIM46, PLK2, SNX24, PUM3, QTRT2, SPRY4, LYSMD2, SLC25A15, LYAR, SLC19A1, SLC16A1, NOL4L, TOMM40, DYRK4, KLHL5, ZNF850, CEND1, ANKRD50, TUBB6, LYPLA1, LMO4, ELAPOR1, ZFPM1, YRDC, PLXNB3, POLR3B, ADARB1, SEMA4B, CD58

Column: 13287_2023_3380_MOESM10_ESM.pdf-22-KCNIP3
Genes (42): AASS, CYCS, SNX25, ASAP1, L3MBTL3, WEE1, ABCE1, PRELID2, TPMT, ATG7, DCHS1, GRK3, PXYLP1, OPN1SW, MEIS3, USB1, DNAJC9, PPME1, SPRYD7, PPP1R15B, MCC, LRRC8D, AACS, POP1, RUVBL1, INPP5F, TTC27, SLC2A6, GBP3, QPCT, KIF21A, YOD1, SMS, SAMD14, UTP20, RPP40, FLI1, GPN3, NECTIN2, DDX18, UCK2, SPATS2

Column: 13287_2023_3380_MOESM10_ESM.pdf-23-GULP1
Genes (42): FBXL6, HOXC8, APAF1, NBPF1, TOM1L1, ACTL10, LMNB2, ECE1, SLC39A10, RRS1, SLC19A2, TTLL12, CEP170, COPS6, TAX1BP1, GSTO1, HSPD1, TDG, ALYREF, AEN, PLEKHA2, NOL6, TFRC, MPP1, MTAP, B4GALT5, LRRC37A2, DOK4, ZBTB18, NOP58, SLC10A7, NOP16, GOT2, FKBP4, CLOCK, TUBB2A, POLR3K, CASP10, KIAA0408, NECAB3, PTGR1, IQCB1

Column: 13287_2023_3380_MOESM10_ESM.pdf-24-MT1X
Genes (44): NOP2, ACSL4, CCT2, DKC1, ATF5, LRP2BP, FAM216A, RAPGEF6, DAAM1, PAK1IP1, NBEA, ELOVL6, TMED5, MYEF2, ATP10D, PDCD11, FGD6, CYRIB, PITX1, SLC25A4, PRPSAP2, RPS26, KCNK6, NUP88, OAF, DNAJB11, PAQR3, MICA, ABCA5, PIM3, ECI2, CEMIP2, GCAT, PDPK1, ITGB3, PSMA5, KATNAL1, PALS1, NDFIP2, HMBS, RRP9, SERPINB8, SHROOM4, FARSB

Column: 13287_2023_3380_MOESM10_ESM.pdf-25-NOC2L
Genes (42): KNOP1, TMEM91, ATG4D, MRPL39, REEP4, TTC12, EEF2KMT, CRLS1, SNRPD1, SEC23B, NLRX1, SLC29A3, ATP6V1C2, DPY19L1, IQSEC1, NME1, SERPINB1, NOC3L, SLC4A2, CCDC134, ZNF439, SEC61G, UST, MXRA8, TPCN2, ITPR3, PITPNC1, PRKAR1B, AKAP7, WDR75, CSTF2, TBL1X, TCOF1, PM20D2, ANKEF1, NUP188, GSTO2, RNF130, LMOD1, POLR1B, TCTN1, THY1

Column: 13287_2023_3380_MOESM10_ESM.pdf-26-GATS
Genes (40): MAP3K5, ZNF491, HDAC5, OFD1, ZFTA, APBB3, PRKD1, HEXA, LZTS1, TECTA, MTURN, CEMIP, EZH1, SSBP2, RMDN2, KIAA1614, CCN2, PINK1, STIM1, C8orf58, PPP1R3E, STAG3, PLCD1, HK2, FAM89A, KIAA0513, ZNF660, CYTH3, GEMIN8, KIAA1958, CD302, RADIL, DDR2, ATP6V1G2, ZNF575, PHF11, NDRG3, CMTM4, FBXO6, SERINC5

Column: 13287_2023_3380_MOESM10_ESM.pdf-27-SNN
Genes (41): CEP162, FAM3C, MOK, GOLGA8N, CABLES1, PTP4A3, SMPD1, COQ8A, TIMP1, TIMP2, FNDC10, MICALL2, GLB1L, TRAK2, CPNE1, DMPK, TFDP2, CALHM2, ZNF432, NR6A1, C1orf54, TFPI, IKBKB, SCPEP1, LHPP, CTHRC1, PDLIM2, KLF12, ZNF677, ABTB1, CD109, STS, CPNE8, TBC1D12, TRPV4, CPQ, ISG20, PRRT3, ZNF846, RTL5, PDK2

Column: 13287_2023_3380_MOESM10_ESM.pdf-28-RP11-339B21_10
Genes (40): ASPHD2, TLR3, SPACA9, VMAC, RGS3, CHST11, FHOD1, GMDS, ACOX2, ADGRE5, PTN, TCEANC, EHBP1, PDCD4, CSAD, KALRN, ANXA9, PML, ME3, HIP1R, ST6GALNAC6, ZNF585B, STAT2, CAT, MTSS2, RILP, WWTR1, IRX5, SLCO3A1, FGFR1, CARF, CEP250, MMP19, HSD17B11, ZNF571, ZFP14, AHR, C17orf100, ZNF763, S100A13

Column: 13287_2023_3380_MOESM10_ESM.pdf-29-ZNF345
Genes (34): RABGAP1, C10orf143, HECA, MTMR11, VAX2, RFTN1, SPATA20, MMD, JAM2, ANKH, ARHGAP22, PTPN3, ZNF836, ULK4, CERCAM, CREBRF, VSIR, ARHGAP31, MATCAP2, SRPX2, TMEM8B, ZNF577, LTBP1, ZNF493, BAIAP2L1, EEPD1, SGCD, AVIL, TBCK, KCNK1, DPP7, NMRK1, MXD4, GGN

Column: 13287_2023_3380_MOESM10_ESM.pdf-30-CSPG4P12
Genes (37): WWOX, ZFYVE28, LOXL1, ABHD5, ANKRD33B, TTC39A, BTG1, CAMK2D, SLC9A5, HOXA3, CPEB2, BAHCC1, SAYSD1, IL11RA, SH3BP4, DOCK4, FAM110B, TAPBPL, SEMA6C, ACACB, PAM, ZDHHC1, BOC, CAPG, FLVCR2, ZEB2, AK1, DENND6B, NFIX, GSN, RAB23, CUEDC1, CCDC125, PCDHGA6, LURAP1, PRRX1, TIPE3

Column: 13287_2023_3380_MOESM10_ESM.pdf-31-MXRA5
Genes (35): CFAP263, RUNX2, ZNF503, PRX, ITGB5, FUCA1, ANKRD35, PLCL1, APOL6, CBX7, CD83, RILPL2, ARVCF, POLR2J3, SLC16A4, RORA, SLC9A9, RASA4B, TRPS1, GRAMD4, CHST3, IL1R1, PLXND1, SMIM3, EML1, ARMH4, PRRT2, ANGPT1, PPP1R12B, NIPAL2, CARD6, ADGRG1, ZNF436, ATP9A, FAAH

Column: 13287_2023_3380_MOESM10_ESM.pdf-32-LMO7-AS1
Genes (31): SNX18, HIP1, ENG, CCDC146, TLCD4, FAM149A, STXBP5, ZCCHC24, CALCOCO1, FSCN2, TSC22D3, CTSA, LRP3, PCGF5, PLEKHG4, ZNF664, MYLK4, MINDY1, ZCWPW1, RXRA, FN1, STK17B, ADGRL1, ZNF793, CEP126, LAMB3, VDR, PLEKHA4, TMEM140, VGLL3, PPFIA3

Column: 13287_2023_3380_MOESM10_ESM.pdf-33-C5orf56
Genes (38): MYLK, SIDT2, RIPOR2, LGR4, ZNF528, NPIPA1, PTPRM, PMP22, POLM, CRACR2A, RBPJ, AKAP12, WASF3, ZFP36, ABHD2, GAS6, GPC3, SPINT2, MACROD2, AK9, DHX58, FAM171B, ACCS, ECM1, ATP8B4, MAGEE1, RAVER2, SRGN, DECR2, MXI1, ETV1, ESR1, ZCCHC14, CCPG1, WDR31, ARRDC2, CYP4V2, CAPS

Column: 13287_2023_3380_MOESM10_ESM.pdf-34-STAT1
Genes (29): SNAI1, NLRC3, CPED1, NUTM2G, INSR, CA12, RCBTB2, TSPAN10, CCDC92, RARA, NFATC1, PRR16, ADAM32, GOLGA8A, AOX1, COL6A1, ARHGEF10L, FMO4, ZNF671, ECHDC2, IRAG1, EDNRA, ITGB8, FYN, GLRB, ZC3H12B, SLC27A1, SPDYE6, MITF

Column: 13287_2023_3380_MOESM10_ESM.pdf-35-ARHGEF4
Genes (33): MAP7, ACSF2, SRPX, ADAMTS13, GAS1, GAA, ZFP36L2, KBTBD11, PDGFRA, LGALS3, SOCS3, TEX22, LFNG, VAMP5, ARNT2, NDRG1, FLT3LG, ANPEP, CFAP69, PARP10, EFCAB6, CBLB, CFAP206, SLC25A34, ROBO4, TMEM35A, SNX9, PCDHGB2, PSMB9, LRIG3, TSC22D1, AKAP3, LDHD

Column: 13287_2023_3380_MOESM10_ESM.pdf-36-LAYN
Genes (36): FAM20C, SOBP, MISP3, A4GALT, CLU, CSF1R, SYCP2, RALGPS1, KANK2, JMY, HLA-B, C1GALT1, FBXL22, CYP11A1, IL7, AMACR, PPIL6, HAS3, CTSB, EMP1, MYO5B, SYNE3, ARHGEF6, AFF2, ATP10A, HPCAL1, ADORA1, HOXA2, EVA1C, IL17D, PLBD1, LYRM9, PSD3, PTCH2, PCDHGA5, CAPN3

Column: 13287_2023_3380_MOESM10_ESM.pdf-37-RP1-122P22_2
Genes (33): PLA2G6, SPATA13, ADAMTS2, RNF125, TMEM86A, IL3RA, CRISPLD1, CAPS2, ABCA7, BCL2L11, GJA1, MFAP5, CLEC2D, CLCA2, LDB2, HOXD3, IKZF2, PRSS23, CYP2E1, TRANK1, CYP7B1, DGLUCY, UNC79, PTPRG, DAPK1, CLDN23, CMYA5, BICC1, LARGE1, ACE, BEAN1, RAB3IL1, HOXB3

Column: 13287_2023_3380_MOESM10_ESM.pdf-38-DSP
Genes (37): DNAJC6, ATP6V1B1, YPEL3, FPR1, TESK2, WNT9A, FNDC4, CAMK1D, CFAP43, ANKRD6, NPL, TLR4, MSR1, LY96, RIBC1, KCNK2, F8, ERRFI1, PALM2AKAP2, WBP2NL, DCN, NR4A2, GPM6B, CORO6, EPHX1, ZNF365, ADAM22, SATB1, FSIP1, SACK1H, TMEM169, GALNT1, TNS2, LBH, FAT2, HECW2, TP53I11

Column: 13287_2023_3380_MOESM10_ESM.pdf-39-ITGA11
Genes (33): TSPOAP1, PABPC5, LNX1, SAXO2, MEGF6, CRLF1, SRRM3, ZNF429, DGKG, ROS1, GHR, KCND1, DOK1, DLG2, MEGF9, ENTPD3, DNAAF11, SNX10, PCDHB9, COL8A2, LHFPL6, CD68, AGAP9, EMP2, PLEKHF1, CSDC2, RHBDL2, NFATC4, HLA-A, MYO15B, ATP1A3, PIWIL4, NTM

Column: 13287_2023_3380_MOESM10_ESM.pdf-40-SCARA3
Genes (29): ZSCAN18, N4BP2L1, GALNT5, PORCN, NTNG2, FANK1, GCKR, COL5A3, STAT4, KATNAL2, MMP2, CHRNE, PDGFRB, SLIT3, RAB6B, GNA14, PAK3, FZD5, MAP6, SSC5D, SH3BGR, SMAD6, PCDH18, ASAP3, PODNL1, IFI30, CFAP53, NECAB2, NIM1K

Column: 13287_2023_3380_MOESM10_ESM.pdf-41-LINC00933
Genes (32): PTPN22, CRISPLD2, ZFP2, RNF144A, JAG1, RASSF2, SERPINI1, IQCN, SCD5, GSC, BACE2, PREX1, VWA1, NYNRIN, SLC2A12, LPAR6, SETBP1, CACNA1A, PTPRN2, ANGPTL4, POSTN, DNALI1, PTGIS, ZNF154, CTSF, SPTBN4, PCDHGB3, ZNF521, HOMER2, CD37, PLCE1, SLC6A16

Column: 13287_2023_3380_MOESM10_ESM.pdf-42-SYP
Genes (33): BMERB1, FZD1, B3GALT2, FTCDNL1, CXXC5, IL6R, SESN3, LSAMP, FRMD4B, PLPPR4, FGL2, SORBS2, CCDC188, GPNMB, ACSS3, ZNF667, RAMP1, SLC22A23, CCDC152, NCF2, STEAP1, CELF6, SUGCT, PLEKHH2, C1R, P3H2, TNFRSF19, RASEF, VSTM2L, PSCA, CDON, SUSD5, SLC6A16

Column: 13287_2023_3380_MOESM10_ESM.pdf-43-HCG4P5
Genes (31): EPOP, CCDC68, CTSD, TMEM130, ADD3, CDHR3, S100A1, BHMT2, FBXO16, COLGALT2, TBX18, PLAC9, MYH11, VXN, ACP5, COL6A3, FRRS1L, NME5, HLA-DPB1, MPZ, SERPINE2, ITGA9, AK4, RASL11A, TBX6, SPTLC3, LTBP2, ADAMTS7, DOCK3, GFRA1, SRGAP3

Column: 13287_2023_3380_MOESM10_ESM.pdf-44-RPL21P44
Genes (34): CTTNBP2, SVIL, MORN3, MPV17L, COL6A2, GDF5, CD80, INSYN1, EPHB3, THBS1, CYP46A1, ADAMTS5, ZNF454, HFE, TMEM229B, TUB, TRAF1, SLC44A3, KIAA1671, TRIM47, CCDC102B, ABCC6, OTUD7A, SCAMP5, CHST15, ZNF608, PBX4, SELENBP1, NPC1, MYOM1, TMEM108, GPR68, CRYM, PNPLA3

Column: 13287_2023_3380_MOESM10_ESM.pdf-45-KCND2
Genes (35): KLF8, ENTPD1, ARHGAP28, TNNC2, NPAS1, SECTM1, APOL3, GRIN3A, DMGDH, ELFN1, LAMC2, AMDHD1, TEC, NXPH3, ACSL5, STEAP2, LRRN4CL, SYT7, SPRY1, MARVELD2, GNAO1, ADAMTS14, CCDC170, PTGER4, FAM124A, CYP27A1, PURG, NATD1, TNFRSF14, TMEM8B, C11orf52, ETV7, PATJ, SYT14, GDF6

Column: 13287_2023_3380_MOESM10_ESM.pdf-46-SHISA2
Genes (26): GPC4, FGF7, TSPAN7, EGFLAM, OSBP2, KIAA1217, IL16, SCNN1A, IFI44L, ANK1, PLCB4, AUTS2, FOXE1, FOXD2, MGP, KIF6, FAM47E, AK8, KCND3, MYCBPAP, ZNF560, IGFBP4, LAMA4, CRYAB, CCDC158, ZNF395

Column: 13287_2023_3380_MOESM10_ESM.pdf-47-RP11-693N9_2
Genes (32): TRIB2, NTN4, G0S2, PCSK1, PALMD, OAS2, ABLIM1, MAF, ADAMTSL4, RDH5, P2RY2, YPEL1, KRT23, HTRA1, NBL1, KRT86, ZNF391, SERPINA1, FBXO32, PEG3, ADAMTSL3, CGREF1, B3GALT1, ZNF883, TUBA4A, CYP26B1, DBP, MUSK, GNG7, GPAT2, ENPP4, B4GALNT3

Column: 13287_2023_3380_MOESM10_ESM.pdf-48-TNFSF9
Genes (31): CCR7, GRB14, LRFN1, TTLL9, SLC37A1, TMC7, SYT16, SLC2A5, ABCA6, PDK4, CCNO, NXPE2, RHD, PCDHB12, AXIN2, NRG2, VWCE, MUC20, LINGO1, SNTB1, FRZB, PARP15, MARVELD3, FAM13C, THBS4, CXCL16, MROH7, TMT1A, CADPS2, CSTA, CCBE1

Column: 13287_2023_3380_MOESM10_ESM.pdf-49-CCDC151
Genes (34): PRTG, THRB, TSPAN32, HHIPL2, PHEX, FZD3, EPB41L4B, ARL4C, OLFML2A, SLC5A9, PCDHB15, EPHA5, SYTL2, VSTM4, EFHC2, MLC1, TOX, C19orf38, PCDHB16, C8orf34, GALNT16, PCDHB3, RFX8, SLC12A5, CDO1, DIRAS1, CACNA1C, ZDHHC15, CFD, HAPLN3, SLC25A27, IL34, HTRA3, ISL2

Column: 13287_2023_3380_MOESM10_ESM.pdf-50-NEK10
Genes (32): VWA5A, LMO2, IL20RA, ARHGEF16, GCNT4, TNFRSF11A, OTOGL, ISLR, IPCEF1, TXLNB, KCTD12, CELSR1, HEY2, SATB2, OASL, CFI, PROS1, FGF14, PWP2, LYPD6B, PADI2, FBLN7, ESM1, TMEM100, GRM6, GRIA1, VSNL1, ZNF135, C12orf56, TBC1D8, NMNAT3, ZNF208

Column: 13287_2023_3380_MOESM10_ESM.pdf-51-ANK3
Genes (30): APOD, ABCA13, PCDHB10, PCDHB7, IGDCC4, HOATZ, CCRL2, CIITA, PCDHB11, ALX4, CILP2, PCDHB13, FOXQ1, PRCD, CNGA3, SLC16A6, TLE2, PROM2, C1QTNF3, LRRTM2, ZNF385D, SPAG17, PLA1A, ARHGAP6, EDNRB, PDE5A, HSPB2, FAM78B, KIAA1755, CNTNAP3

Column: 13287_2023_3380_MOESM10_ESM.pdf-52-RP4-668J24_2
Genes (37): LY75, ZNF415, SEMA3E, DAAM2, PRKN, ERG, IRX3, KRT81, FMN1, ITGBL1, RAI2, VCAM1, COL21A1, EGR2, PAX9, IRF6, BCL2, INMT, PCDHB2, GLIPR1L2, KAZALD1, MYO1D, NKAIN2, RASA4, MTSS1, SHISAL1, PCDHB8, TNFRSF1B, MYL4, CD4, SUSD2, PPARG, RIPK3, PRELP, EFEMP1, GLIPR1L1, COL28A1

Column: 13287_2023_3380_MOESM10_ESM.pdf-53-KCNJ15
Genes (35): EMCN, PCDHB14, CYP19A1, CACNA1D, KLKB1, KCNJ6, TF, EPYC, PINLYP, KANK4, LEF1, HLA-DMA, EBF1, NPR1, TRIM9, GOLGA8O, RXFP1, COL15A1, EGR3, DCC, RTP4, KRTAP1-5, BMF, SCUBE3, ZSCAN1, RASSF9, PDE1A, NDNF, PLAU, C4B, CIMAP3, KCNMB2, CILP, ANO5, HSD11B1

Column: 13287_2023_3380_MOESM10_ESM.pdf-54-GGTLC4P
Genes (30): CYP2A7, ZNF541, TRIML2, PLPP3, COLEC12, VEGFD, CRLF2, PITPNM3, SCN1A, RSAD2, LTF, SLC17A7, TDRD6, ADGRE2, PLAAT4, SLC7A8, PGF, PPP1R14A, SLC12A1, NPTX2, RGN, ANKFN1, RASGEF1B, EXTL1, LAMA3, CDH3, PCDHB5, CST6, NKX3-2, C11orf96

Column: 13287_2023_3380_MOESM10_ESM.pdf-55-LGI2
Genes (36): SMN2, IL21R, LRRC4C, ACKR3, NINJ2, SERPINF1, ERMN, C2, DRAXIN, SIM1, DLX2, ACP7, KCNH1, PTPN20, CYP39A1, GALNT15, NRN1, STEAP1B, SLC30A3, IGFBP5, RAPGEF5, PTGDR, NOTCH3, RIMS1, SLC1A7, SULT1C2, LANCL3, DMKN, CKB, TMEM255A, RNF182, STAC2, CYP2C8, NFE2, CES1, RANBP3L

Column: 13287_2023_3380_MOESM10_ESM.pdf-56-C5orf38
Genes (30): DRC11, WNT16, FOXC1, RGL3, CATSPERT, EVI2B, SPESP1, NHS, LEPR, IFITM10, PLXNA4, NTRK1, HECW1, ACSM3, TCF7, KCNB1, ACADL, PRUNE2, PODN, PRRX2, BBOX1, MYH14, CH25H, LRMDA, CCN4, ZNF423, EXOC3L2, HAS1, ANKRD65, CCL28

Column: 13287_2023_3380_MOESM10_ESM.pdf-57-RNF212
Genes (28): WSCD1, KRT222, NGFR, CYYR1, CD22, CXCL12, RASD1, CKM, PALM, CPZ, PPFIA2, P2RX7, CACNA1G, CEBPA, ANKRD29, GREM2, COL10A1, OLFML2B, PPL, ZNF835, ZFHX3, EMX2, COL14A1, PPARGC1A, PLXDC1, HEPH, TBX15, HLA-DPA1

Column: 13287_2023_3380_MOESM10_ESM.pdf-58-SLITRK1
Genes (27): NGEF, ANKRD45, TMEM150C, VIT, SERPINA5, INA, GPX3, TTC9, PRRG4, CST1, MCOLN3, MUC4, PDE9A, INHBB, RARRES2, MPPED2, SFRP1, FBP1, RIPK4, PCDHB6, GATD3, CYTIP, CHRDL1, RSPH1, ZMYND15, SYT8, CCR1

Column: 13287_2023_3380_MOESM10_ESM.pdf-59-FOXF2
Genes (23): RIMS3, TMEM119, KRT16, OLFML1, CX3CR1, ADCY4, MAFB, TSHR, TRABD2B, PLAAT5, SCARA5, NLRP10, FAM178B, ISLR2, RGMA, INSRR, NKX6-1, ASB5, VMO1, ANGPTL5, MYBPH, ST8SIA5, A4GNT

Column: 13287_2023_3380_MOESM10_ESM.pdf-61-ECEL1
Genes (33): CNTNAP3B, ZMAT1, TMT1B, EVI2A, PRDM16, ANGPT4, CD24, SHISA9, CYP27C1, MAN1C1, ITGB2, ATP1A2, MACC1, PPFIA4, OSR2, CYGB, DAPK2, SERPING1, CYP1B1, IGF1, CSF2RA, EFHD1, OLFM4, EBF3, TSHZ2, ALX1, KCNMB1, C11orf87, NUTM2F, SERPINA9, REM1, IGSF1, SYT13

Column: 13287_2023_3380_MOESM10_ESM.pdf-62-GLDN
Genes (33): FGFR2, CTLA4, MAOB, HR, ZMAT4, CYP4X1, MRAP2, UBE2QL1, CACNA2D3, AGT, GAD1, FGF10, RUNX3, TMEM176B, GPR78, AKR1C3, TRPC6, TRIM63, HCK, ITGA7, COMP, ZNF704, IGFBP2, ACSM5, NRXN2, TAFA5, CD74, NDP, PHOSPHO1, TSPAN11, FMO3, FAM216B, CCN6

Column: 13287_2023_3380_MOESM10_ESM.pdf-63-LINC01876
Genes (35): BEX5, HNF4G, CHDH, POU3F3, SNED1, TP63, RORB, ST8SIA1, SFRP2, SYT12, PREX2, SCUBE1, DUSP15, INSC, FOLR1, SLC8A3, RUBCNL, PRG4, ZNF727, ECM2, FCGR2A, RCAN2, EYA4, DDO, CHI3L1, BARX1, NPR3, BEND5, CPB1, FSHR, RBP4, OR7D2, DLX1, IGF2, SMOC2

Column: 13287_2023_3380_MOESM10_ESM.pdf-64-RP11-429A20_3
Genes (37): MEOX2, CHL1, MKRN3, FLG, ACAN, LSP1, ITGA8, A2M, TSPAN18, CDH5, CPN2, DLX3, LRATD1, ZIC4, SEMA3F, ZIC1, DCDC1, FNDC1, ELN, SNAP25, SIX2, GIMAP2, HLA-DRB5, MMP13, PCDHB4, NLGN4X, HLA-DMB, RPTN, LEP, ALPL, ISM1, SELENOP, HCAR1, NTRK2, STEAP4, CLEC3B, OMD

Column: 13287_2023_3380_MOESM10_ESM.pdf-65-HLA-DOA
Genes (33): IBSP, WFDC1, SMOC1, BRINP1, CMKLR1, CSF2RB, CTNND2, CDC50B, PSG4, PLEKHS1, APCDD1, DLX6, PENK, DLX5, EYA1, HLA-DRB1, RTN4RL1, ITIH5, TM4SF20, CCKAR, KIAA0040, S100B, TRH, CCN5, HLA-DRA, LGR5, SHOX, C5AR2, RIMS4, LBP, EYA2, FAM20A, KCNA1
